Source: Rummagene, which extracts columns of genes from supplementary tables. Genes are given as human symbols even where the study used another organism, and not in the table's order.

Genes (176): AAR2, ABHD12, ABHD15, ACTR6, ADARB1, ADAT1, ADPRS, AEBP2, AIMP2, AKAP17A, ANKRD16, ATP10A, ATXN3, BANF1, BIN3, BIRC5, BPNT1, BSCL2, BTF3, BTG1, C1QBP, CAB39L, CNOT11, CNOT6, CNOT9, CNPPD1, CPEB3, CTDSPL2, DAP3, DCAF10, DCPS, DDOST, DDX41, DDX56, DPY30, DUSP11, EEF1E1, EIF4E1B, EIF4E3, EXOC7, EXOSC4, EXOSC5, EXOSC7, FITM2, FNTB, FRA10AC1, FXN, GMDS, GOLGA7, GOSR1, GTF2F1, GTF3C2, HCFC1, HEATR3, HIPK1, HNRNPAB, HSPE1-MOB4, HUS1, IFT54, IP6K3, IPO7, ISCA1, KAT2A, KIF16B, LANCL2, LENG1, LONRF3, LRR1, LSM4, LSM5, LYST, MAPK4, MAPRE1, MARCHF5, MED21, MED22, MRPL10, MSI2, MYL6B, N4BP2L1, NAA30, NAA38, NAP1L1, NUDT1, NUP153, NUP35, ORAI2, ORC3, ORMDL1, OTUB1, OTUD6B, PAN3, PARK7, PARP1, PDCL2, PIBF1, PIGA, PIGK, PIH1D2, PNO1, POLR2C, POLR2D, POLR3D, PPM1A, PPM1K, PPP1R37, PRKCSH, PRPF19, PSMA5, PSMC1, PSMC2, PSMC5, PSPH, PUM2, RAB1A, RAB33B, RABIF, RAN, RANGAP1, RAP1B, RCL1, RECK, RIOK2, RNF25, RNF5, RPL12, RPL23, RPL27, RPL30, RPS9, SAMD4B, SAP30L, SEC11C, SENP8, SEPSECS, SFXN5, SIRT6, SLC35E2B, SLC75A1, SNRNP70, SNRPA, SNRPD3, SOX2, SPPL2A, SRP54, SSR1, STYX, SUCLG1, SULF2, SYCP3, TAF11, TAMM41, TBK1, TCEANC2, TCERG1, THOC6, TM9SF1, TMED5, TMEM11, TNPO1, TP73, TRA2A, TRMT10A, TUBGCP4, UBA5, UBAC1, UBTD2, UCHL5, ULK3, VAPA, VPS26B, VPS29, WDR33, YBEY, ZNF277, ZNF511
Column: 12915_2019_643_MOESM3_ESM.xlsx-List_of_fast_evolving_genes-Table_S22_List_of_gene_clusters_faster_evolving_in_the_Nemopilema_nomurai_genome
Caption: genome assembly of the Nomura’s jellyfish (Nemopilema nomurai; Fig. 1b). It resulted in a 21**3**  Table S22. List of faster evolving genes. (XLSX 21 kb)

Genes (14): CALM3, CNN3, DAG1, DMD, DTNB, MYLIP, SGCB, SGCE, SGCG, SNTB2, SNTG1, TLN1, TPM1, VCL
Column: 12915_2019_643_MOESM1_ESM.docx-25-Acropora
Caption: present the first de novo genome assembly of the Nomura’s jellyfish (Nemopilema nomurai; Fig. **1**)  Additional Methods, Figures S1–S25, Tables S1–S20, S23, S24, S29, S38-S53. Figure S1. Species identification. Figure S2, Table S1. Estimating genome size and complexity. Figures S3–S5, Tables S2–S9. Sequencing and assembly. Figure S6. GC content distributions. Tables S10–S13. Gene and repeat annotations. Figure S7. Phylogenetic tree with divergence times. Tables S14–S20. Functional enrichment of gene family expansion and contraction. Figure S8. Domain expansion. Figure S9, Table S23. Fast-evolving gene. Figure S10. Gene age estimation. Figures S11 and S12, Table S24. Analyses of Otx and POU genes. Figure S13. Genomic context. Table S29. Transcriptome sequencing. Figures S14–S17, Tables S38–S40. Myosin type II gene analyses. Table S41. Homeobox domain. Figures S18–S21. Hox gene analyses. Figures S22 and S23, Table S42. Wnt gene analyses. Tables S43–S45. Transcriptome assembly. Tables S46–S49. Functional enrichment of development stages. Figures S24 and S25, Tables S50–S52. RXR and RAREs analyses. Table S53. Venom domain analysis. (DOCX 4760 kb)

Genes (14): CALM3, DAG1, DMD, DTNB, MYH6, MYLIP, SGCB, SGCE, SGCZ, SNTB2, SNTG1, TLN2, TPM3, VCL
Column: 12915_2019_643_MOESM1_ESM.docx-25-Nematostella

Genes (13): CALM3, CNN3, DAG1, DMD, DTNB, MYL4, SGCB, SGCE, SGCZ, SNTB1, TLN2, TPM3, VCL
Column: 12915_2019_643_MOESM1_ESM.docx-25-Nemopilema

Genes (10): CALM1, CNN3, DAG1, DMD, DTNB, SGCZ, SNTB1, TLN2, TPM1, VCL
Column: 12915_2019_643_MOESM1_ESM.docx-25-Aurelia

Genes (10): CALM3, DAG1, DMD, MYH9, MYLIP, SGCB, SGCD, SNTB1, TLN2, TPM3
Column: 12915_2019_643_MOESM1_ESM.docx-25-Hydra

Genes (68): ADH7, ADRB1, AFP, ALDH1A1, APOA1, APOA2, APOC3, CD38, CDX1, CEBPE, CRABP2, CRYAB, CSH1, CYP24A1, CYP26A1, DRD2, EGR1, EPO, ETS1, FGF8, FOXA1, GH1, GH2, GNRH1, HNF1A, HOXA1, HOXA4, HOXB1, HOXB4, HOXB5, HOXD4, HSD17B1, ICAM1, IL2RA, ITGB3, LAMB1, LEFTY1, MDK, MMP11, NES, NEUROG2, NGFR, NODAL, NR2C1, OLIG2, OXT, PAX6, PCK1, PCP2, PDX1, PITX2, PLAT, POU1F1, POU5F1, PRKCA, PTAFR, PTH1R, RARA, RARB, RARG, RBP1, SFTPB, SHH, STAT1, TGM2, TLX2, TSHB, UCP1
Column: 12915_2019_643_MOESM1_ESM.docx-36-Genes_from_Rhinn_et_al

Genes (11): CD207, CYP24A1, FGF18, FOXA1, HOXA6, HOXB7, HSD17B10, LAMB1, MMP1, PAX5, PRKCA
Column: 12915_2019_643_MOESM1_ESM.docx-36-A_aurita

Genes (10): ADRB2, CYP24A1, DRD2, FGF16, FOXA1, HOXA10, MMP1, PAX2, POU1F1, PRKCA
Column: 12915_2019_643_MOESM1_ESM.docx-36-N_nomurai

Genes (6): CD109, DRD1, HSD17B4, LAMB1, NEUROG1, PAX6
Column: 12915_2019_643_MOESM1_ESM.docx-36-N_vectensis

Paper: PMC6441219
